Paper: PMC12808330
Gene lists read by software from the paper's tables and supplementary files (Rummagene). Names were converted to human gene symbols, whatever the organism studied; row order is not kept.

Column: 41392_2025_Article_2500.nxml-Table_1-Abbreviation
Genes (11): AHR, AHRR, ARNT, KLF6, NPAS1, NPAS3, NPAS4, RB1, SIM1, SIM2, STING1
